Gene lists read by software from the paper's tables and supplementary files (Rummagene). Names were converted to human gene symbols, whatever the organism studied; row order is not kept.

Genes (10): CCL5, CCL8, CXCL10, CXCL9, GBP1, GBP2, IRF1, IRF7, ISG15, ISG20
Column: NIHMS1982596-supplement-Supplementary_Information.pdf-1-Gene2

Paper: PMC11086750
